Paper: PMC3926818
Source: Rummagene, which extracts columns of genes from supplementary tables. Genes are given as human symbols even where the study used another organism, and not in the table's order.

Column: oncotarget-04-2171.nxml--Chemokine_Receptor
Caption: receptors and 50 chemokines have been identified in humans, which are listed in Table **I**  List of the chemokine receptors and chemokine ligands that bind to the receptorsCXCR1CXCR2CXCR3CXCR4CXCR5CXCR6CXCR7CCR1CCR2CCR3CCR4CCR5CCR6CCR7CCR8CCR9CCR10CCR11CX3CR1XCR1
Genes (20): ACKR3, ACKR4, CCR1, CCR10, CCR2, CCR3, CCR4, CCR5, CCR6, CCR7, CCR8, CCR9, CX3CR1, CXCR1, CXCR2, CXCR3, CXCR4, CXCR5, CXCR6, XCR1
